Source: Rummagene, which extracts columns of genes from supplementary tables. Genes are given as human symbols even where the study used another organism, and not in the table's order.

Genes (10): CAT GPX1 GPX4 GSR SOD1 SOD2 TXN TXN2 TXNRD1 TXNRD2
Column: 95-6603272a.nxml--Unnamed_0
Caption: Cebrian et al for details. A list of the SNPs assayed is given in **Table 1**  Details of SNPs used in the analysesCATGPX1GPX4GSRSOD1SOD2TXNTXN2TXNRD1TXNRD2

Paper: PMC2360671
